Source: Rummagene, which extracts columns of genes from supplementary tables. Genes are given as human symbols even where the study used another organism, and not in the table's order.

Genes (13): EXOC6B, FCF1, R3HCC1L, PGR, CEP120, SLC39A8, CCDC170, TCF7L1, FOXP1, UST, CFAP299, ANGPT1, DENND1A
Column: v1.xml-Table_1-Nearest_gene; 42003_2026_10430_MOESM2_ESM.xlsx-Supp_Table_5-Nearest_gene

Genes (28): ANGPT1, DAAM1, C16orf95, UST, BNC2, TCF7L1, COL11A1, EYA4, RPL37A, MAGI1, BCL11A, CCDC91, PAPPA, CFAP299, SFRP4, DENND1A, KIAA1614, IRAG1, FOXP1, BMP4, KIF6, CEP120, NUAK1, LPAR1, CENPW, PRKAG2, GMNC, CCDC170
Column: 42003_2026_10430_MOESM2_ESM.xlsx-Supp_Table_3-Gene_within_loci; 42003_2026_10430_MOESM2_ESM.xlsx-Supp_Table_4-Gene_within_loci

Genes (36): VSTM4, IRAG1, SFRP4, C16orf95, PGR, KIF6, GMNC, BNC2, AMZ1, PRKAG2, ANGPT1, KIAA1614, SUPT3H, CEP120, MLLT10, FCF1, DENND1A, LPAR1, COL26A1, EXOC6, R3HCC1L, TCF7L1, PTHLH, RPL37A, FOXP1, EYA4, DYSF, ALDH1A2, EXOC6B, CPED1, CCDC170, SLC39A8, MAGI1, PAPPA, UST, CFAP299
Column: 42003_2026_10430_MOESM2_ESM.xlsx-Supp_Table_3-NearestGene; 42003_2026_10430_MOESM2_ESM.xlsx-Supp_Table_4-nearestGene

Genes (11): CFAP299, UST, ANGPT1, CEP120, BCL11A, FOXP1, CCDC170, BMP4, TCF7L1, COL11A1, DENND1A
Column: 42003_2026_10430_MOESM2_ESM.xlsx-Supp_Table_5-Gene_within_loci

Paper: PMC13635212
